Paper: PMC4986121
Source: Rummagene, which extracts columns of genes from supplementary tables. Genes are given as human symbols even where the study used another organism, and not in the table's order.

Column: ijpr-15-053.nxml--Unnamed_0
Caption: 5 replications at the center points; altogether, 17 experimental runs that are illustrated in **Table 3**  Three levels three factors Box-Behnken design for sustained-release floating tablets of MTHF1F2F3F4F5F6F7F8F9F10F11F12F13F14F15F16F17
Genes (10): ATP5PF F10 F11 F12 F2 F3 F5 F7 F8 F9
